Source: Rummagene, which extracts columns of genes from supplementary tables. Genes are given as human symbols even where the study used another organism, and not in the table's order.

Genes (6): CCL2, DAP, EEF1A1, FTL, HMGA2, TPM3
Column: v1.xml-Table_2-gene

Paper: PMC12723368
